Gene lists read by software from the paper's tables and supplementary files (Rummagene). Names were converted to human gene symbols, whatever the organism studied; row order is not kept.

Genes (14): ACAN ADAMTS5 BGLAP CDKN1A CDKN2A CXCL8 IL6 MMP1 MMP12 MMP13 MMP3 SOX9 SPP1 TP53
Column: Table_1.DOCX-0-Gene
Caption: name and abbreviation of genes and proteins tested in this study are shown in **Supplementary Table 1**  Click here for additional data file

Genes (12): ACAN ADAMTS5 BGLAP IL6 MMP1 MMP12 MMP13 MMP3 RPL13A SOX9 SPP1 TCEAL1
Column: Table_1.DOCX-0-Protein
Caption: name and abbreviation of genes and proteins tested in this study are shown in **Supplementary Table 1**  Click here for additional data file

Genes (13): ACAN ADAMTS5 BGLAP COL2A1 CXCL8 IL6 MMP1 MMP12 MMP13 MMP3 SOX9 SPP1 TCEAL1
Column: Table_1.DOCX-1-Gene
Caption: name and abbreviation of genes and proteins tested in this study are shown in **Supplementary Table 1**  Click here for additional data file

Paper: PMC8116695
